Paper: PMC11935560
Gene lists read by software from the paper's tables and supplementary files (Rummagene). Names were converted to human gene symbols, whatever the organism studied; row order is not kept.

Column: iovs-66-3-46_s002.xlsx-Supplementary_Table_2-Unnamed_1
Genes (310): SF3B1, LDHB, ZFR, SNRNP70, SSB, UBA52, STRBP, DNAJA1, RPS18, DDX17, PUF60, EEF1D, HNRNPK, FLG2, KRT1, RBMX, RPL22L1, KRT9, HSPA9, RPS13, RPL10L, KRT14, RPL15, FAM120A, SNRPA, RPL27A, RPL4, HDLBP, TARBP2, KRT10, EDF1, MTREX, C4orf54, RPS9, ENO1, EEF1A1, RPL6, DHX30, PKM, PTBP2, EDC4, CPSF7, KHSRP, HNRNPC, KRT6B, HNRNPA2B1, RPS7, EIF4A1, HNRNPDL, PRR35, IGF2BP2, PCMT1, HNRNPA1, DSG1, SERPINB12, SNRPA1, RPS11, EWSR1, KRT16, RBM3, ACACA, SRSF9, SSBP1, RPL18, RPL36AL, PCBP1, RPL3, ZNF346, HNRNPA3, TUBA1A, RPL23A, FLG, RPL14, YBX3, RPS2, ARG1, ACLY, SNRPD3, EEF1G, SRP9, RPS27, CALML5, RPL31, PRKRA, G3BP1, SLC25A3, MCCC1, RACK1, KPLCE, RPS15A, HSPA8, HNRNPH2, ALYREF, HNRNPH1, RPL30, DDX5, HRNR, RPSA, RPL23, YWHAZ, ILF2, DHX57, PPIAL4A, RPS16, RPS3, LRRC59, RPS24, SET, MATR3, DCD, UBAP2L, ADARB1, CPSF6, DDX21, PABPC1, GEMIN5, GAPDH, RTCB, ZC3HAV1, SRSF11, LTF, G3BP2, RPL27, SNRPD2, PRDX1, DDX3X, H1-3, RAVER1, H2AC20, PPIB, CELF1, NONO, EIF2S3, DRG1, RPL36, HSPA5, ZNF207, EIF2AK2, DDX6, TIAL1, HNRNPUL2, EPPK1, HSP90AB1, FUBP3, CIRBP, RPL29, NME1, RPS25, RPL37A, MLIP, SRSF6, LRPPRC, DHX15, IFIT5, HSPD1, RPS4X, NTPCR, DHX36, CYCS, PSPC1, CASP14, KRT2, KHDRBS1, TGM3, SRSF8, MCCC2, KRT6A, HNRNPH3, ACTB, RPL11, LDHA, POTEE, SYNCRIP, CPSF3, NPM1, QKI, RPL35, RAN, RTRAF, KRT78, RPS17, RPL22, RPS8, HNRNPU, KRT80, CEP85L, HNRNPA0, TPI1, SLIRP, RPS19, PTBP1, RPL35A, RPS28, RPL8, HSP90AA1, FIP1L1, RPL26, YBX1, ADH7, LIN28B, CCAR2, LUC7L2, SUB1, PUM2, ILF3, S100A8, HNRNPR, RPL5, PRMT1, SERPINB4, PCBP2, RPA2, TRPM2, SART3, RPL7, EEF1B2, PA2G4, IGF2BP3, SF1, DAZAP1, PABPN1, STRAP, FUS, RPS23, PHGDH, RPL28, ELAVL1, H2BC21, RPL13A, RPL17, RPL10A, TSLIG3B, RPS5, NUDT21, TUBB2A, RPL7A, EIF4G1, RPL32, SPRR1B, SLC25A5, RPS20, CSDE1, SRSF1, HNRNPM, SRSF3, S100A9, SRSF7, CEP135, ALDOA, GRSF1, SND1, IGF2BP1, ALB, RBFOX2, KRT74, GTF2I, HNRNPD, KPRP, FUBP1, VIM, HSPA1B, CDSN, DUS3L, JUP, RPS10, U2AF1, SF3B6, SFPQ, STAU1, PGAM1, C1orf167, KRT5, RBMS1, HNRNPF, DDX1, DHX9, S100A7, DSP, SF3B3, SNRPB, NUCLEOLIN, FAU, DSC1, CAPRIN1, HNRNPUL1, RPS3A, HNRNPL, EIF2S1, HNRNPAB, RPS14, RBM14, U2AF2, SERBP1, FXR1, RPS6, KRT17, RBM27, FABP5, PATL1, XRN2, EEF2, RPS12, EIF5A2, ADAR, RTCA, PABPC4, PKP1, RPL19, RPL12, FEN1
